Paper: PMC10250470
Source: Rummagene, which extracts columns of genes from supplementary tables. Genes are given as human symbols even where the study used another organism, and not in the table's order.

Column: 41467_2023_Article_39046.pdf-8-Unnamed_0
Genes (8): ABCA1, CYP51A1, DHCR7, FDFT1, HMGCS1, IDI1, NPC1, NPC2
